Paper: PMC9843580
Gene lists read by software from the paper's tables and supplementary files (Rummagene). Names were converted to human gene symbols, whatever the organism studied; row order is not kept.

Column: TJO-12-381.nxml--Gene
Caption: component 4 (C4) protein. The role of CFH and other genes is summarized in **Table 1**  Genes associated with central serous chorioretinopathyCFHCD46 (encodes MCP-1)NR3C2KCNT2VIPR2ARMS2PTPRBADAMTS9COL8A1TNFRSF10GATA5CDH5CYP21A2LCN2/NGALCRH
Genes (12): NR3C2, COL8A1, GATA5, CDH5, ARMS2, PTPRB, KCNT2, ADAMTS9, CYP21A2, CFH, CRH, VIPR2
